Paper: PMC8385306
Source: Rummagene, which extracts columns of genes from supplementary tables. Genes are given as human symbols even where the study used another organism, and not in the table's order.

Column: LSA-2021-01091_TableS2.xlsx-Supplementary_Table_S2-Unnamed_2
Genes (771): CLU, BLVRB, SDC1, ACO1, SPARC, HBG2, SPP2, S100A12, FBLN5, DKK3, NUCB1, ALDOA, PTX3, S100A6, CDH6, MCAM, C4BPA, GSR, GOT2, HSPE1, ADH1A, APCS, KIAA1958, PCK1, DAG1, ADAMTS1, SAA1, RPS28, SLC3A2, SLC38A10, ACTN4, FGB, SLC4A1, PSMB8, GDI2, COL3A1, PPIA, PFN1, ECI1, PGM1, HSPA1B, CYCS, F2, SERPIND1, EFNA1, TKT, HSPG2, PRSS2, GPX3, RIDA, GRN, HPD, KRT10, MST1, S100A7, FGL1, SORD, PLTP, LDHB, CSF1R, CA2, SULT2A1, SEMA4B, ARHGDIA, ADH5, MYL1, FUCA2, CPN2, PDLIM3, FBP1, SERPINA5, NRP2, VCAN, FCN2, HYOU1, DSC2, PIK3IP1, TMSB4X, VTN, ASAH1, HIBADH, GAPDH, NNMT, HSP90AB1, RNASE2, C7, XDH, APOC3, CD59, HPR, VPS13A, KRT8, PRDX6, PRNP, FLT4, SUCLG2, NDRG2, CA1, MYH2, MMP9, FTL, C6, RNPEP, CRISP3, SERPINA7, F9, SBSN, CALM1, H3-3A, APOE, FHL1, IGFBP7, KRT6A, MAN1A1, IL18BP, DNPEP, CTBS, PRKCSH, ADH1B, ADH4, ACO2, POSTN, SERPINA3, S100A8, PDIA4, EMCN, ICAM2, ORM2, DPT, ENO2, SPARCL1, ABI3BP, FLNC, AKR1C4, NHERF1, FH, SEC23A, FSTL1, QPRT, VIM, GPI, UROC1, NIT2, IGLL1, PCYOX1, SERPINF2, SPINK1, CD5L, FLNA, IL33R, TPM4, COL1A1, PBLD, ASGR2, C2, IGF2R, CD163, CBR1, CD14, SELENOP, PAICS, CA3, CNDP2, KRT2, ACTR2, ECH1, APOC2, PDE4DIP, SERPINA10, YWHAQ, ME1, TSKU, NCAM1, ANPEP, THBS1, MDH1, ADIPOQ, PF4, CAT, MERTK, C1QA, COMP, IDH1, TTC38, CETP, PRH1, ICAM1, ADAMDEC1, MMP2, DCD, NAPRT, FGF21, DMGDH, LEP, GRHPR, LAMP2, HSP90AA1, ALDOB, ACE, PI16, AHSG, TNNI1, ITIH1, PPBP, YWHAZ, PHPT1, PTGR1, VCAM1, MRC1, COL6A2, TPT1, LAMB1, CTSG, TTR, IGFBP3, TLN1, FCGR3A, ANGPTL3, ENO1, PTGDS, CLEC11A, HRG, SERPINF1, PEBP1, PSMA7, PSMA4, S100A4, SAA4, GANAB, CPS1, FAP, HTRA1, IGF1, GP5, PIGR, DMKN, PSMB4, CALU, A1BG, APOA2, ALDH1A1, CHGA, F12, APOH, PRTN3, GSN, CFB, F10, SERPINA1, CAP1, AGXT, PGD, FLG2, WASHC2C, ACTN1, GOLM1, FABP5, ITIH3, VSIG4, ACY1, AMBP, DBI, OLFM4, GRPEL1, HMGCS2, CFL1, PEPD, IGFBP2, HBB, IGFBP6, FKBP1A, HAAO, CD99, TGFBI, PRAP1, LYZ, MIF, MYL11, MYL6, KHK, NID1, IL6ST, GC, TNC, CFHR1, CAPZB, SPP1, MAN2A1, TST, EEF1B2, TAGLN2, YWHAE, PRG2, ENO3, MMRN2, ITIH4, UGDH, VMO1, ACTBL2, MBL2, PCSK9, TIMP1, TXN, MB, DSP, UPB1, NAGLU, LUM, EIF5A, CPB1, PTPRJ, LGALS7, PNLIP, ALDOC, KRT16, PUS10, SVEP1, CCDC126, BLMH, CD109, LTA4H, GPNMB, ALDH2, ATP6AP1, PROC, CD177, INHBC, ALCAM, LPA, CRTAC1, HSPA5, KNG1, APOL1, F5, LCP1, GATD3, CACNA2D1, FABP1, HSPA6, GOT1, TTC36, PKM, FGFBP2, B2M, CTH, CPA1, FCGBP, PTMA, AHCY, REG1B, MMP3, SECTM1, INPP5D, HP, AKR1A1, GDA, COL6A1, DCXR, C9, GATM, VASN, UBA1, HAMP, PVR, HINT1, HBG1, LGALS1, C1S, GSTM1, SAA2, TYMP, UBA52, CAMP, GLO1, PGAM1, TTN, TFRC, LAP3, GCLC, NFKB1, H2AC14, MASP1, SERPINB1, CD84, BIRC6, KRT74, PSAP, IGFBP1, CHI3L1, PNPO, ASS1, MAT1A, CALCA, GP1BA, ELANE, PON3, CLIC4, CARD9, NPC2, ACAA2, AKR7A3, BPGM, PON1, ADGRF5, KRT1, DES, TPM1, PRDX1, AXL, RPLP1, ABHD14B, PROCR, MCFD2, MYL3, CFHR4, ALDH1L1, PNP, APOC4, CFD, PTMS, PSMA5, COLEC11, CNTFR, PRL, DEFA3, AMDHD1, MSN, SHMT1, PDIA3, STC1, BTD, C1QB, SUOX, HPRT1, CAPZA1, PGLYRP2, SOD3, PSMB2, PSME1, APMAP, HSPA4, GNMT, FABP4, UGP2, AGL, CTSL, EPHX2, SERPINB6, WFDC2, PLG, APOA4, HGD, PSAT1, CST6, TF, PRDX2, S100P, CYB5A, HSPA8, FGA, CDHR2, ADGRG6, ABAT, PLS3, CNDP1, PSME2, CALR, IGFBP4, APOM, TAGLN, INHBE, FETUB, BCHE, BLVRA, KRT14, TPM2, CELA2A, HSPB1, PROZ, LGALS3BP, PRG4, LMAN1, ADI1, EIF6, TPM3, FN1, ADAMTSL4, NAMPT, PCK2, IGFALS, MOAP1, F11, APOF, GLDC, C4BPB, NRP1, SELENBP1, ASL, COL18A1, BST1, WDR1, CPB2, PGK1, GNPTG, FABP6, ITM2B, GCHFR, EEF1G, GLUD1, MYH4, APOA1, SULF2, HK3, DPP3, HLA-B, SELE, COTL1, SIRPA, CAPN1, SIGLEC14, ACTA1, SFTPB, CRP, MZB1, LMAN2, FABP3, ECHS1, FTCD, COL6A3, JCHAIN, VWF, C8B, CRHBP, SELL, HGFAC, PSMA6, BASP1, IGF2, PCOLCE, ACAT1, DLD, CDH5, IL1R2, ETFB, PIPOX, CNTN1, GSTA1, A2M, TMSB10, RNH1, CD93, HADH, CMPK1, F13A1, AZGP1, LGALS3, SH3BGRL3, DPYD, HBA1, F8, FAH, CKB, AMY2A, ERAP2, LRG1, B4GALT1, AFM, TXNRD2, AKAP9, CENPE, CRYL1, SCGB1A1, PSMA2, WARS1, PKLR, ALAD, ARHGDIB, SERPINC1, CFH, IL1RN, PDIA6, CDH13, AOX1, SDHA, MMP8, TNXB, SERPINA11, P4HB, LCN2, GPT, ACAA1, DDT, CELA3B, SIGLEC16, HMGCS1, H4C1, HABP2, COLEC10, ADH1C, ETFA, MPO, VCL, ACTB, NT5E, CFHR3, THBS4, C4B, DPYS, ACAT2, DSG2, AGT, LTBP1, CAVIN2, ADH6, RPL12, CP, TREML1, ARG1, REG3A, KRT5, ENG, BHMT2, SOD1, CFI, AOC3, PARK7, HRNR, THBS2, ALB, CDH1, PGM3, CPN1, REG1A, PLXDC2, WDR81, RPLP2, CFP, SERPING1, FAM20C, LCN1, SHBG, ATRN, PSMB1, DENND1A, MTHFD1, CTRB2, SRGN, RBP4, ISLR, TNNI2, TALDO1, OIT3, LBP, DSC1, EFNB1, ALDH9A1, CFHR2, HSPD1, CTSB, DBH, SERPINA6, IGLL5, MARCKS, MDN1, SOD2, MYOC, YWHAH, DPP4, MT1X, HINT2, LDHA, PRCP, APOC1, SDF4, CD44, ERN1, H2BC13, FUCA1, PZP, APOL3, C1R, HNRNPC, RETN, CADM1, SCP2, ADAMTS13, C8G, PRDX3, KLKB1, PCBD1, MMRN1, PSMA3, ORM1, F13B, SERPINE1, CTSD, TPI1, TKFC, LCAT, EFEMP1, C5, HYDIN, CBS, TNNC1, HSP90B1, YWHAB, F7, OTC, ESD, GGH, FGG, SERPINA4, BHMT, GALM, YWHAG, FCN3, C1RL, JUP, CSTB, FTH1, GPD1, TNNT1, GUCA2A, LYVE1, ACTG1, CKM, APOD, FGGY, FSCN1, OAF, LRP1, APOB, PSMA1, TFPI, SNCA, HSPA9, CES1, FLNB, PROS1, MPST, CTSZ, C4A, EZR, CLEC3B, GSTP1, CORO1A, ART3, KRTDAP, KRT72, KRT9, HBD, ECM1, NUDT5, ROBO4, FBLN1, OLFM1, IL1RAP, MYH7, GBE1, FCGR3B, ITIH2, C1QC, FDPS, VNN1, EEF1D, CST3, C8A, PYGL, PTPRG, ARPC2, S100A9

Column: LSA-2021-01091_TableS3.xlsx-Supplementary_Table_S3-Unnamed_1
Genes (325): PFN1, SAA4, F12, CRTAC1, C1QA, FCGBP, LDHA, HBA1, DEFA3, VPS13A, HYDIN, SOD3, REG3A, SPARCL1, IGF2, GGH, CD93, FGG, MASP1, PSAP, MST1, IGFBP3, MDN1, PCYOX1, C1RL, APOE, CLU, PPBP, FGA, ABI3BP, DBH, VNN1, IGLL1, PLG, OLFM1, CPB2, GP5, SERPING1, KRT14, IGFBP2, KLKB1, KRT1, CNTN1, KRT2, PROZ, S100A8, PI16, PROCR, CFL1, VASN, CSF1R, CD14, HSP90B1, COLEC11, TKT, CNDP2, ADH1C, CRISP3, CFP, CNDP1, SAA1, MBL2, HBB, C8A, SERPINF1, LAP3, MRC1, B2M, PKM, ICAM2, C1QC, LPA, TALDO1, ACTB, HP, PROC, RNPEP, HSP90AA1, LAMP2, IGLL5, F7, PTPRG, HGFAC, AOC3, APOA2, VTN, S100A9, HPR, AMY2A, APOH, PTPRJ, SERPINA3, ADIPOQ, F2, BTD, CD163, HSPG2, YWHAZ, MAN2A1, DSG2, FGB, IL6ST, TGFBI, CPS1, KNG1, FBLN1, SHBG, C8B, A1BG, CPN2, SERPINA10, CPN1, PLTP, C4B, AFM, CDH1, ITIH1, CD59, INHBC, SERPINA4, TTN, APOC1, MAN1A1, PIGR, GC, TNXB, FUCA2, ASGR2, ACTA1, CD5L, COLEC10, FCN3, C1R, A2M, CA2, CETP, CST3, THBS1, CDH5, C5, PRTN3, ERN1, SBSN, KRT10, APOB, OAF, HRNR, LGALS3BP, TMSB4X, ALDOB, CP, F9, C8G, C6, KIAA1958, F13A1, IGFBP4, ALDOA, COL6A1, LDHB, APMAP, C4A, CLEC3B, HBD, VCL, ANPEP, F10, ORM1, FGL1, S100A12, ECM1, KRT9, PRG4, SEMA4B, LCN2, PRSS2, SERPINC1, PON1, LCP1, BCHE, GPX3, TF, CFHR3, EFEMP1, SIRPA, GSN, SAA2, HYOU1, ITIH4, C1S, SERPINA7, HSPA8, BIRC6, SNCA, C4BPB, VCAM1, MMP3, ADH4, LUM, GAPDH, APOL1, F13B, PDE4DIP, CDH13, SELENBP1, CFB, CARD9, PGLYRP2, MYL1, MSN, DPP4, LRG1, C7, CTSD, PLS3, APOC3, SERPINA1, APOA4, CFD, APOD, PZP, SERPIND1, CA1, TFRC, ADGRF5, APOC4, LYVE1, IL1RAP, RNH1, MMRN2, TTR, APOC2, SERPINA11, AGT, CTBS, SOD1, APOM, SELENOP, C4BPA, AMBP, CAPZB, POSTN, NUCB1, VWF, NFKB1, C1QB, YWHAB, PTGDS, COMP, PLXDC2, APCS, INPP5D, SELL, PROS1, TAGLN2, F5, LCAT, CFH, MCAM, CALR, PDIA3, UGP2, NRP1, COL6A3, APOF, CFI, ENO1, PRDX2, FCGR3B, BST1, KRT72, CFHR4, ORM2, SERPINA6, ATRN, NCAM1, CD44, KRT5, ICAM1, C9, APOA1, TNC, MB, CFHR1, PON3, SPP2, PEPD, PF4, GOLM1, NID1, RBP4, FAH, SERPINF2, FCGR3A, CAT, HSPA5, HRG, MMRN1, PVR, CFHR2, GNPTG, JCHAIN, F11, C2, ITIH3, SRGN, DSP, CRP, FETUB, P4HB, GP1BA, LBP, AKAP9, ITIH2, ALB, AHSG, AZGP1, HABP2, CKM, MOAP1, SPARC, FCN2, FN1, THBS4, IGFALS
